Paper: PMC5008362
Gene lists read by software from the paper's tables and supplementary files (Rummagene). Names were converted to human gene symbols, whatever the organism studied; row order is not kept.

Column: oncotarget-07-22295-s006.xlsx-Tabelle1-Table_S5_Real-time_PCR_primers_Gene_symbol_Gene_ID_and_sequences_of_forward_and_reverse_primers_are_indicated
Caption: Panel (Takara, Clontech Laboratories Inc.,) as described [7, 62]. Primer sequences are summarized in **Supplementary Table S5**
Genes (64): PROM1 S100A4 SGMS2 SMPD4 CERS6 ENPP2 ABCA1 CERK SGPL1 LPAR5 LPAR6 CD40 VIM LPAR1 LPAR2 S1PR1 ABCC1 ICAM1 CCN2 THY1 ASAH1 NAAA IL6 S1PR3 UGCG SMPD2 PLPP2 CERS1 SPHK1 LPAR3 DPPA3 SGPP1 SPHK2 S1PR5 SNAI3 SNAI2 CERS3 SGMS1 CERS5 SMPD3 S1PR2 ZEB1 NANOG PLPP1 TNF LPAR4 SERPINE1 CERS4 S1PR4 ABCG2 ZEB2 SNAI1 CERS2 CD34 TWIST2 UGT8 CDH2 ACTA2 SGPP2 CDH1 SPNS2 SMPD1 TWIST1 PLPP3
